Paper: PMC3688795
Gene lists read by software from the paper's tables and supplementary files (Rummagene). Names were converted to human gene symbols, whatever the organism studied; row order is not kept.

Column: pone.0066539.pdf-3-Gene_Name
Genes (10): ANPEP, APEX1, CNDP2, G6PD, GCLM, GSR, OPLAH, PGD, RRM1, RRM2
